Source: Rummagene, which extracts columns of genes from supplementary tables. Genes are given as human symbols even where the study used another organism, and not in the table's order.

Genes (25): AGFG2 C1QTNF1 CA1 CD63 CD68 CHIT1 DNAJC15 EID3 ENTPD1 FCGR1A FTL GAA GPNMB GREM2 GRN HLA-DQA2 ITGB2 LCT LGALS9 NIPAL4 OLR1 SDCBP2 SRI TLR3 TMEM106A
Column: 41531_2023_555_MOESM1_ESM.pdf-2-Protein
Caption: identify proteins associated with the sentinel variant in this locus: rs76904798. PheWAS analyses identified **1**  Supplementary file

Genes (18): C1QTNF1 CA1 CD63 CHIT1 DNAJC15 EID3 ENTPD1 FCGR1A GAA GREM2 GRN HLA-DQA2 ITGB2 LCT LGALS9 NIPAL4 SRI TMEM106A
Column: 41531_2023_555_MOESM1_ESM.pdf-3-Unnamed_0; 41531_2023_555_MOESM1_ESM.pdf-4-Unnamed_0
Caption: identify proteins associated with the sentinel variant in this locus: rs76904798. PheWAS analyses identified **1**  Supplementary file

Genes (15): CD68 CHIT1 ENTPD1 GAA GPNMB GREM2 GRN HLA-DQA2 ITGB2 LCT LGALS9 OLR1 SDCBP2 TLR3 TMEM106A
Column: 41531_2023_555_MOESM1_ESM.pdf-5-CD68
Caption: identify proteins associated with the sentinel variant in this locus: rs76904798. PheWAS analyses identified **1**  Supplementary file

Genes (17): AGFG2 C1QTNF1 CD68 CHIT1 ENTPD1 GAA GPNMB GREM2 GRN HLA-DQA2 ITGB2 LCT LGALS9 OLR1 SDCBP2 TLR3 TMEM106A
Column: 41531_2023_Article_555.pdf-21-Unnamed_0

Paper: PMC10329646
